Paper: PMC7584086
Source: Rummagene, which extracts columns of genes from supplementary tables. Genes are given as human symbols even where the study used another organism, and not in the table's order.

Column: 12864_2020_7139_MOESM1_ESM.docx-4-Gene_symbol
Caption: Raw data (**1**)  Additional file 1
Genes (6): CUL9, HSPA1A, PPARD, TULP4, USP4, WWP2
